Paper: PMC8517348
Gene lists read by software from the paper's tables and supplementary files (Rummagene). Names were converted to human gene symbols, whatever the organism studied; row order is not kept.

Column: JCSM-12-1249-s001.docx-0-Gene
Caption: (Applied Biosystems) and gene‐specific primers. Primer sequences are listed in the Supporting Information, Table **S1**  Table S1. Primers used for quantitative Real‐Time Polymerase Chain Reaction  Click here for additional data file
Genes (15): AHNAK, FIS1, GABPA, GAPDH, HPRT1, MFN1, MFN2, MT-CO1, MT-ND4, NDUFS1, NRF1, OPA1, SIRT1, SIRT3, TFAM
